Paper: PMC11442831
Source: Rummagene, which extracts columns of genes from supplementary tables. Genes are given as human symbols even where the study used another organism, and not in the table's order.

Column: 41523_2024_695_MOESM1_ESM.pdf-1-gene
Genes (35): RGCC CTSL CCL20 LDHA IL4I1 PLIN2 FBP1 TPM4 GAPDH TPI1 RALA GLUL VIM MMP9 BNIP3 ERO1A LGALS3 IL1RN FABP5 ADM CSTB APOC1 FN1 ENO1 PKM LGALS1 RNASE1 NUPR1 SPP1 GPNMB MIF S100A10 CTSD SNX10 CTSB

Column: 41523_2024_695_MOESM1_ESM.pdf-2-PGK1
Genes (40): ALDOA TREM1 CD68 GPI MMP14 CD9 LIPA S100A11 CD52 MACROH2A1 FAM162A ATP6V1F FTL EIF4EBP1 VKORC1 FTH1 CXCL3 SEC61G MMP19 LAMP1 TGFBI PPDPF ANXA5 CD63 ANXA1 ANPEP P4HB CAPG MGST3 SLC2A3 SLC16A3 GSTO1 ANXA2 LSP1 BCAP31 S100A6 CORO1C SH3BGRL3 IFI6 SLC11A1

Column: 41523_2024_695_MOESM1_ESM.pdf-3-RAB13
Genes (41): BRI3 SMS PGAM1 VDAC1 FCGR2B IFI27 FNDC3B NCF2 ZNF385A ARLN PDXK SLC43A3 CD82 ATF5 PLP2 UPP1 HCFC1R1 G0S2 SCARB2 HM13 MFSD12 LILRB4 ATP6V0C P4HA1 FLNA BLVRB TREM2 APLP2 PLTP PLAUR CD300A ACP2 TSC22D1 MSR1 CXCL8 CYSTM1 PPIB BNIP3L CALR SQOR ALOX5AP

Column: 41523_2024_695_MOESM1_ESM.pdf-4-VAPA
Genes (41): PSMB9 TPT1 CD164 PLAU PSME1 TXNIP HNRNPA1 RPL21 TUBA1A HSP90B1 RBM39 ABCA1 LYZ CKLF ELOC ABL2 EMP3 CDKN1A YPEL5 DNAJB6 FCGR2A TNFSF13B HSP90AB1 HMGB1 HCLS1 H3-3A RPS9 RPS14 CD44 CD99 CD4 GLIPR2 RPS7 RPL11 PDE4B COXFA4L3 SELENOK TMSB4X MYDGF PSME2 FNIP2

Column: 41523_2024_695_MOESM1_ESM.pdf-5-RPS16
Genes (40): COTL1 RPS24 LCP2 RPL34 CKS2 CD83 RPL26 IL10RA CLEC7A EEF1A1 IFI16 CFD DUSP1 SRSF3 KLF4 SAMSN1 RPS10 HSPA1A YWHAH GSTK1 MS4A7 HNRNPA2B1 RPS27A HLA-DRB5 SKIL SRSF2 ALDH2 RPL28 KDM6B TUBA1B VSIR RPS3A PTPRC RPL6 IRF1 UBB DNAJA1 ARHGDIB RNF213 TRA2B

Column: 41523_2024_695_MOESM1_ESM.pdf-6-HSPD1
Genes (41): CPVL RPS12 MNDA NR4A3 FOSB RPS15A INSIG1 CORO1A RASSF4 GADD45B C1QC BTG2 CHMP1B DDX5 RPS13 ZFP36L2 RPS23 ATP1B3 NAMPT HSPE1 AIF1 TSC22D3 ZNF331 DNAJB1 RPS27 CXCR4 TMEM176B SRSF7 HSPH1 RGS10 EIF4A3 CARD16 CCL4L2 NR4A2 RPL30 H2AZ1 HSPA8 PABPC1 DUSP2 CEBPD VAMP5

Column: 41523_2024_695_MOESM1_ESM.pdf-7-FYB1
Genes (30): IER2 HLA-DPA1 HLA-DMB HERPUD1 CREM ZFP36 HLA-DQA1 NR4A1 CALHM6 S100A9 CTSC HLA-DMA ITM2B RGS2 SERPINB9 JUNB C1QB HLA-DRA HLA-DQB1 IFITM2 MS4A6A CD74 C1QA LST1 HLA-DRB1 FGL2 HSP90AA1 HLA-DPB1 FOS CST3
